Paper: PMC4225470
Gene lists read by software from the paper's tables and supplementary files (Rummagene). Names were converted to human gene symbols, whatever the organism studied; row order is not kept.

Column: apt0040-0147-SD1.docx-0-Gene
Caption: P-values adjusted for confounders were chosen whenever possible as indicated in Tables 1 and **S1**  Table S1. Case–control studies on interactions between NSAID and polymorphisms in relation to colorectal cancer (CRC), colon cancer only (CC) and rectal cancer only (RC)
Genes (33): TNF TCF7L2 LEPR PPARD MAP3K1 MAP3K10 CYP2C8 ALOX5AP LEP JAK2 MAPK1 TLR3 PTGS2 TLR2 SMAD7 TP53 MAPK12 TYK2 EPX PTGS1 UGT1A6 IKBKB NFKB1 IL1B IL6 CYP2C9 STAT6 TGFB1 ALOX15 NOS2 IL10 PPARG MAPK14
